Paper: PMC10739819
Gene lists read by software from the paper's tables and supplementary files (Rummagene). Names were converted to human gene symbols, whatever the organism studied; row order is not kept.

Column: 41598_2023_Article_49764.nxml--Gene_symbol
Caption: approximation and projection (UMAP) was used for dimensionality reduction and cluster identification of the GSE**3**  The 12 differentially expressed autophagy-related genes in LS compared to NLSERPINA1APOL1IKBKEBIRC5SESN2EIF4EBP1FKBP1BNAMPTIL24CASP1CCL2BCL2
Genes (12): APOL1, BCL2, BIRC5, CASP1, CCL2, EIF4EBP1, FKBP1B, IKBKE, IL24, NAMPT, SERPINA1, SESN2
